Source: Rummagene, which extracts columns of genes from supplementary tables. Genes are given as human symbols even where the study used another organism, and not in the table's order.

Genes (2033): ASXL3, ZBTB25, VCAN, CHORDC1, COL22A1, PAM, EPHA3, HERC6, CFAP20DC, PPL, MTR, TMEM74B, PEAR1, HOXB8, TMEM121, ATG16L2, PRDX1, HECW2, APOE, ALDH18A1, HSH2D, GJA3, FAM234B, HTRA3, LRP2, HOXD1, PI4K2B, FOXO6, TRIM69, MELTF, FAM216A, GCHFR, PLOD2, ZNF79, TSPEAR, GPRC5C, CSRP2, TG, GPT, GTF2IRD2, ATP5MC1, DENND1C, PPP1R13L, CDIN1, SLC25A36, TFR2, RCOR1, IFITM1, ABI3BP, CHRM4, SERF2, ADAMTS20, MOXD1, TMEM45A, GPC2, IRAK2, GPI, ZDBF2, TRPS1, PPARG, BCL6, PACC1, ENO2, ARK2C, KIAA0513, C1R, PFKFB3, OCEL1, PCP4L1, AGAP5, NRN1, PPIF, IER5L, STEAP1, EGLN3, FNDC5, C14orf132, EGR1, DCBLD2, SELENOM, CPNE5, SULT2B1, SOX8, SERPING1, C3AR1, CYP26B1, KITLG, PIP4P2, SEC14L4, OMA1, LINGO3, UPK1A, MYOZ2, GRSF1, AKR1C2, AKR1C1, GOLGA8T, MGST1, FBXL16, GDF15, LIMCH1, FNDC10, KLF5, EIF2AK2, GPR180, MARS1, IL33R, GPATCH4, KCNIP1, WNT10B, HIF1A, CDIP1, HSPB8, MATN1, SLC16A9, SLC2A5, ARLN, ICAM2, TRPT1, PALM, OBSCN, NDUFAF4, APOL4, PROX2, SLCO2B1, PRR29, KCTD16, OAS1, TLR6, PHGDH, TSC22D3, GNRH1, ASGR1, TCEA3, RCCD1, SYDE1, SH3KBP1, SLC2A3, VEPH1, MASTL, GPNMB, RBCK1, SYNPO2, ADAMTS4, NRIP3, MYPN, SACK1H, YPEL1, TFEC, PLIN1, ZXDC, SLC8A3, SLC35E1, CLEC3B, STEAP2, MPV17L2, TC2N, FOXH1, LY96, KCTD15, OLFML2A, SLC7A10, NEFH, NRCAM, TCP11L2, TMCC3, ST3GAL5, GPR4, CPNE8, CSPG5, AADAT, CDKN1C, DOLPP1, GOT1, PARP9, TENT5A, ASNS, STARD4, CDH2, PAIP2B, UBE2QL1, ATXN7, GTPBP2, SSTR1, KIF6, BOC, USP37, SRC, C5orf34, GRIN2D, PCDHB3, TXNL4B, COCH, PDZD2, ITGA8, PTTG1IP, TRIM21, CCDC184, IFNB1, KRT81, CACNG6, FAM162A, AEN, ANKRD16, CATSPERE, FN3K, ABCA2, CDCP1, ULBP1, LTBP2, POPDC3, GPR146, C2orf72, CYB5D1, GBP1, PHF19, PNPLA1, AURKC, NR1D2, DPF3, GDPD5, ZFP69B, EFNA2, COXFA4L2, CIDEA, GADD45A, GEMIN7, PLEKHA2, ESRP2, DPY19L2, BPHL, IGFBP2, CADM3, RNF207, LMNTD2, ST8SIA5, FBXO2, C6orf132, TNFSF9, ABCA9, HK2, ENDOG, PRRT3, USP18, CCDC169, IFI27, MPL, RASGRP3, GPR37, CSNK1E, CXADR, SCN4B, XBP1, RNF150, RAPGEFL1, PPME1, CCDC74B, AHNAK, SDAD1, THEM4, VSIG10L, POTEI, KAT6B, CDCA7L, BAIAP2L2, CBFA2T3, FAM217B, PDE4C, PNPT1, KRT7, TMEM278, ILK, GIMAP2, HEBP2, MYO15A, ORAI3, CCRL2, GLRX2, GPR157, SPTBN4, MKNK2, C20orf202, LDHA, FAM219A, TMEM62, SLC3A2, ADAMTS3, MAP1A, SNX10, GALNT12, NUFIP1, VIP, TUBA3D, NLRX1, VWA5B2, TPBGL, PGAM1, GABRD, CAMK2N1, POMGNT2, DDO, SLC15A4, SLC22A4, RAB3IL1, GRIN3B, AGAP3, F2RL2, TXNRD1, EGFR, ALOX12B, TMEM64, MYO1B, DHODH, VLDLR, STAMBPL1, ANKRD53, UQCC3, XYLT2, PSMA5, PGM5, BCL2L13, SORBS3, ABHD14A, CD109, GCLM, TUBB2B, CMPK2, CRPPA, SEC31B, CNIH3, TPI1, TIMM23B, PLEKHF1, B4GALT7, TMEM47, HSF4, MEA1, PPAN, FHIP1B, KBTBD8, ISYNA1, ALOXE3, ISG20, BRICD5, PFKP, ADM, SLC25A25, ITGB2, XAF1, PDPR, DENND1B, ADAMTS10, RPL26L1, CPNE9, HDAC11, SLC22A14, INTS7, RRAGA, CLDN20, SH2D5, TRIM38, FARSB, EVA1B, RIMOC1, INA, MYO5C, DDX10, COX16, GJC2, APOBEC3C, IL13RA2, NME7, GARNL3, NPAS2, DUSP10, IL31RA, PSPH, COA6, TRIM36, TNFSF18, ADAM19, TESK1, LRRTM2, LAP3, C1QTNF1, IL18BP, ARPP21, MPZL2, NPM3, EPHX3, CCL28, JAK3, TNFRSF10D, HEY2, HERC3, GLIPR1, FGFR3, CSAD, SLC2A4RG, SERP2, HTN1, HOMER2, RALGDS, NOG, MMRN2, CTH, L3MBTL4, WNT1, TRIM62, JAKMIP3, ZFYVE9, IFIT2, BTN3A3, CA9, NNAT, C5orf63, AKAP7, STARD5, HSPA6, S1PR2, KIAA1549L, SLC25A28, PAQR3, FKBP14, BEND4, OCIAD2, VKORC1, LGALS9, ALCAM, SHFL, MSS51, RCAN3, EMC9, CHRNA1, NUP210, SCLT1, GRAPL, GLRX, EFR3B, LRRC75A, AMPD3, IMP3, CASP1, FBN3, C17orf58, ACP7, PGK1, NAGS, TPD52, TBX1, TTC39A, NAALADL2, NPAS3, SLC25A4, CCDC24, TCF15, ANGPTL6, ABCA7, VASN, FUT4, DUOX2, UBA7, DUSP2, ADGRB2, HIC2, ATP8B3, HOMER1, KCNC3, SLC8A2, DEPP1, PTPRK, APOLD1, TMEM108, TMEM158, GPR155, PSG4, SFRP1, OLFML3, PRCD, ELF1, FAM156B, KCNH6, EEIG2, METAP1D, VPS37D, CLMN, GOLGA8A, FBXO6, EIF2S3B, KRABD3, GBP2, CCDC9B, SMIM43, FGFRL1, SLC2A10, MAPK7, ZNF470-DT, H1-0, N4BP3, ITPKA, NAXE, TBX15, MARCHF9, LINS1, KLHL35, GNG4, AMIGO1, CFAP44, ZAP70, NREP, SULF2, EEF1AKMT2, NRROS, RP2, GALC, FN1, PFN2, CARD10, BPNT2, ARHGAP25, TBC1D10C, RRP12, DUSP9, ASF1A, HES1, RGS4, FOXO3, TLE6, SLC26A5, ISG15, ACAT2, SPX, ANK2, KIAA1958, TNFSF10, GCA, POLR2M, MCF2L, PUS7, PTPRF, CTSF, UAP1L1, FAM13C, SMIM10, UBE3D, DISC1, IFI6, MAZ, UBXN10, TNFSF15, KLHL6, DIPK1B, PAQR7, HAPLN3, FBXO41, SPAG4, SOX12, ADAR, CARMIL3, CYFIP2, CRYAB, GLDC, GIN1, APBB3, RUNX1T1, NEGR1, FZD9, MBOAT2, ZNF883, C1S, PSMA3, DNAH11, DNMT3B, JMY, RSAD2, SLC2A1, TMEM9, ZNF480, CYCS, OR10AC1, LIN7B, L1CAM, SP100, PGLYRP2, B4GAT1, GYG2, LRRC75B, ADGRG4, TNS1, TMEM191C, CILK1, PREP, APBA2, UBE2L6, NAALADL1, GGA2, CBS, ATF5, TMEM25, CBX8, SP140L, RAB3A, ESPN, OTUB2, GRIN1, ABAT, SPTB, TNIP3, FAM162B, SEPTIN4, RAB39B, SFXN1, SPMIP6, TMEM229B, ZNF668, HCFC1R1, HIRA, NGEF, DGCR6, PAK1IP1, PPP2R5B, UMAD1, SCNN1D, CA13, RNASE4, ADAT3, CDKN2C, ZFYVE28, CXCR4, CYP46A1, KRT19, MOB3C, GDF7, NQO1, QTMAN, NPR3, DMTN, ZNF280C, SAT1, F12, STS, KDM4B, WDR90, TREX1, INSIG2, MST1, GNAZ, IDI1, TENT4A, FAM43B, IRAK1BP1, LOX, RTN4R, SLC2A9, SH2D2A, DHFR, FBLN7, CBX2, TWIST2, DDX21, KCNH3, NYAP1, HELZ2, JMJD6, ST6GALNAC6, CRLF1, ATF1, GSTT2, SPICE1, SNTB1, IDO1, ADCY8, PIM2, NLRC5, RTL8B, SLC43A2, TPMT, OSGIN1, PODXL2, EIF4EBP1, L3HYPDH, GBE1, ANO1, RYR1, C4orf36, SPOCD1, KCNJ12, ANGPTL4, GGT1, RPS6KA5, RBPJ, DDIT3, MXRA8, WDR97, CLPP, PGP, AGAP1, IGF2BP3, TNFSF13B, KBTBD3, DARS1, ZDHHC9, KDM7A, SYT17, ST7L, MAMDC4, SNTA1, CAPN12, HOXD9, MMP24, LMLN, HOXA11, GBP5, ACP6, NT5DC2, CST6, GJA4, CAMK2N2, GOLGA8R, RNASET2, UNC119, LRRC38, LPXN, LAMB3, CHAC1, THAP8, C1QL3, ADISSP, NEFM, EPHB1, GEM, ADAM8, PLEKHA7, CLDN12, JMJD7-PLA2G4B, EFR3A, CSNK1G1, IRF7, SRGN, ZNF470, EHD2, FZD3, APOBEC3G, IFI44L, HOXD11, PFKL, GBX1, WSCD1, SMO, ZNF337, CHAC2, SORBS1, KDF1, PLA2G4D, PAPPA2, CARS1, ANPEP, RASSF7, TNFSF4, MDFI, RNF24, ANKRD36B, ACOT11, EPS8L2, EPB41L4B, FAM220A, ETV5, CHSY1, MTFR1, RIMKLA, CA5B, METTL26, JAM2, MDM2, RASD2, ADRB3, BCAN, SAMD1, ARHGAP45, RCN3, CX3CL1, EEF1A2, CNNM3, ASB9, PCDHGA12, ZNF662, ZP1, HMOX1, FAM153A, BLZF1, BOLA2B, TARS3, NR1D1, MYCL, KLB, ZNFX1, MIMS1, GCNT2, KYNU, RTP4, ARL17A, IARS2, D2HGDH, WDR12, DNAJB2, NR4A3, GIMAP7, BCKDK, MYEOV, LPL, GABRP, CARD11, CFAP96, MPP3, NAV3, ABCB1, ADARB2, KLF2, RCOR2, PDZD4, SPINT1, WHAMM, ADSS1, MX1, RNF113A, LRRC10B, SP110, LRATD1, BNIP3L, OAS2, MLIP, RAB5IF, ARMCX1, MLLT3, CGAS, GAL, KLHL3, GRM4, TF, CXCL10, H3C4, TMEM97, ARRDC4, SOCS3, MTHFD1L, ACADVL, ASIC1, ACKR2, ADRB1, CHD1L, IZUMO4, PPIL1, ZNF620, PIAS2, UVSSA, SLC16A5, ZNF215, AGPAT5, PHF10, AKR1C4, FGR, FBXL14, PABPC1L, VEGFB, DIPK1A, THAP11, MPI, OTUD7A, CARHSP1, FAM89A, DIPK2A, CAT, ANO7, NTRK2, SPRY1, RPH3AL, RNF19B, IFITM3, KANTR, SLC30A10, DISP2, INTS12, KCND3, SEMA4D, PCDH17, KIF25, NMI, RAB23, PCDH9, FER1L6, RASGRF1, MAP4K2, PRSS53, CDKN2D, ABCC4, SNCB, LRRC71, EPSTI1, KISS1R, PGD, PIGA, NT5C, PRSS36, PARP6, JAK2, CXorf38, NDUFA9, PPFIA3, PROCR, EEF1AKMT3, LIF, LRFN1, ASPNAT, ESYT3, JADE2, ASL, DPYSL3, ZFP82, ZIC2, TRAF1, LEP, SLC9A7, PRELID2, METRNL, RNF213, IFI16, ARHGAP32, RIGI, LRP2BP, DDX50, MIPOL1, WDR5B, CHST10, ZNF577, DHX58, MUC1, PTPRU, NANOS3, ZNF667, ACAP1, MX2, MPP2, HIF3A, PTPRM, SLC6A17, FIBCD1, SAP30, KLF10, VNN1, CYP2S1, SORL1, PARP12, HSPBAP1, PCDHGA8, COL27A1, MINDY1, IFIT1, MARVELD2, HELZ, CPOX, SNX33, PPP1R3C, FAM169A, ANKRD44, CTTNBP2, CTSC, H6PD, DPYSL4, ZBP1, BAK1, DPCD, UBASH3B, HSPA4, APOL2, LYPD1, ZNF514, ERMP1, RPAP3, ABCB6, ASIC2, DNAH12, SLC6A8, SLC7A11, GRK2, PRR5L, SPATA20, CASKIN1, TCAF2, BPGM, ATP2A3, HCRTR1, HOXB9, DDR2, SLC36A1, ADD2, FGF23, COPZ2, IL4I1, TMEM170B, PAQR8, RNF208, CCZ1B, NT5C3A, SLC7A14, RPS6KC1, DGLUCY, NCR3LG1, TMEM107, ZNF385C, CCDC70, PYGL, TMEM267, GAD1, ALDOA, PEX11A, HTR5A, SLC26A2, GLI2, CCDC142, MGAT3, RPL22L1, PSAT1, LDB1, CTSW, FKBP1B, NFIX, PAK3, STOML1, PPP1R3E, SSBP4, ZNF438, PPP1R3G, DNHD1, OBSL1, FIGNL2, IL34, RBM20, PDK1, SLC27A3, GJD4, CLDN7, ZNF287, CRYZL2P-SEC16B, TCP11L1, RGS11, ISOC2, PLEKHH1, RAB38, TLE2, RNLS, INSR, WSB1, FUT8, FHIP1A, RAB33A, NGF, PNMA8B, ENOX2, CRABP2, SLC1A3, ZEB2, FBXO30, TMEM132B, PTP4A3, IGDCC4, TDRD7, LIG4, DKK1, KLK10, TMEM121B, ENOSF1, NMU, IL6, MRGBP, EMILIN2, SFXN3, SERPIND1, IFIT3, MLPH, STBD1, SMARCD3, WNT11, LAG3, NLRP12, VWA1, IFIT5, SMIM24, SELENOI, DNAJC25, B4GALT6, LRRC49, IQCN, LOXL2, RRAGC, CA12, HTN3, LRRC4B, TMEM53, PLA1A, ANKRD42, CABIN1, KIAA1549, FAM13A, LDLRAD2, MN1, ZC4H2, PDCD1LG2, GOLGA8N, B3GNT2, APOL1, KLHL31, CADM1, PBX3, GUCY1A1, ALOX15B, CXCL9, TRMT13, BLOC1S1, STAT1, CYP11A1, TLDC2, H2BC5, CGREF1, GBP3, CACNA1H, MOV10, RAB6B, C2orf92, LHPP, FOXN3, SOCS1, PDK4, FLT4, SOAT1, ANP32A, EPOR, PARP8, CDKN2B, GPT2, SPDYE5, HYI, PDPK1, IL10RA, TTC9, HOXA3, SIPA1L2, TRAF5, WDR73, OASL, KLF15, SLC7A5, G6PD, CRYBG3, GAL3ST3, PARP14, ELOVL6, NIM1K, SCN3B, MMP21, TRIM65, APAF1, TYW3, HKDC1, FOXF1, ANG, ZNF469, KCNAB2, CD274, CNNM1, DGKE, ADAMTSL2, MNT, RIOK3, INSYN1, CYP2J2, RORA, ERAP2, FABP3, LIMD1, DOCK10, CNTNAP3B, SP5, HDAC3, PSCA, IFI44, UBXN8, SKA3, SPSB2, COL4A6, EBF4, MAP3K6, MT1X, GZMM, ALMS1, TMEM41A, MYO15B, CA3, TICRR, PDE3A, PLAGL1, CD7, NEBL, NDUFA2, SCN3A, ZNF292, ARHGEF37, PIK3R3, CALHM5, PHLDA1, ELFN2, ING2, GUK1, ARHGAP4, ROPN1L, ADGRG6, GPR142, LOXL1, CELSR2, AP5Z1, SLC9C1, MAP6D1, CDK19, XK, ACOT4, PLEKHA8, FUCA1, PMAIP1, P4HA1, TLR3, HOXA6, TRANK1, ABHD3, APLN, CDKN1B, IL15RA, HAGH, AOX1, SAMD9, POFUT4, IGSF9B, RASSF4, ATP10A, SKIDA1, TYMP, CDC42BPG, PCDH10, ARMC9, OXSR1, SH2B2, HOXA4, PIH1D1, AK2, LANCL3, STOX2, MYCN, FANK1, CPEB4, ATP6V1C2, STC1, NEURL1, SLC23A3, TNFRSF9, TTLL3, KBTBD11, ELAPOR1, MRPS10, ANKRD45, GDNF, H1-2, GPX8, COL9A3, CXCL6, MAP2K1, RHD, CHRNA4, TRIM9, HDX, CYP27C1, DOP1A, CCN5, NPIPA8, SMTNL1, GDPD3, EREG, SLFN5, SLC2A13, LRP1, SBK1, HS6ST1, DDHD2, MISP3, ZSWIM5, ZNF70, ACVR2B, COL7A1, ETV3L, NCEH1, TUBE1, YARS1, CFAP251, TRMT10A, AKR1B10, PCYT1B, IL1A, HGFAC, PRPH, CLEC7A, CES4A, TBC1D7, CELF2, CHADL, METTL4, S1PR4, IL2RG, MLKL, NFATC2, KCNN2, FERMT3, SCUBE3, TRIM14, RPP40, LYPLAL1, DHX32, HR, EGLN1, RTL8C, EGR2, OPN3, CD74, CPAMD8, MRI1, SPOCK2, NUDT22, JAG2, ZBTB16, DORIP1, BEND5, AKR1C3, CCDC8, SNAI1, BOK, ITGA2B, CSRNP1, CEP250, DTNA, CTSS, TMEM238, MAP2, SAMHD1, PSTPIP1, ATG9B, DAGLA, SLC47A1, RAP2A, DDX60, LRAT, PBDC1, HLX, HES6, GTF2IRD2B, UNC119B, SETBP1, ABTB3, LGALSL, GMPR, CD22, NPPB, PCK2, TMEM178A, AGO2, BMF, KCNJ2, HS3ST1, NIPAL1, SAMD9L, GREB1, ARFGEF3, PRR13, ESYT2, NTNG2, POU4F1, OLIG2, FBXL5, CARMIL2, DNAJC22, TMEM240, PLA2G4A, BEND6, PML, CREB5, INHA, HEMK1, MUC4, GYG1, CYREN, THSD4, PDE2A, TLE4, EMP3, NXT2, SEMA4B, SEC14L5, PHLDA2, P2RY11, HMGA1, RNF227, CLDN1, RPS10, ANKZF1, MNMIP1, FBLN2, EBF1, ADCK1, PSMA2, ITGB4, AK4, MAP3K21, KDM5B, GFPT2, SAMTOR, TTLL7, ZNF697, CCSAP, ZBED3, MXRA7, PDK3, NCKIPSD, SLC1A1, TINCR, PLOD1, MROH7, LY6E, XRCC2, SPNS3, RHPN2, BST2, BRIP1, CTAGE6, HK1, PTGER1, SLC15A3, FZD1, HDAC9, CPEB3, TNNT1, PKM, POLA2, MORN4, ABRACL, GPR183, GPAT2, NOTCH3, SCAMP5, MTAP, CKLF, ACTR1B, SCNN1B, TRIM5, MMP15, GPR17, CENPN, CYSTM1, CLDN3, GART, SULT1A1, SULT4A1, MME, TSKU, TET1, COX6A1, TBC1D8B, KRABD4, TMEM8B, SDSL, MAPT, IL7R, PARP11, CDK20, FBL, TRMT11, ENO1, MRGPRX3, BRCA2, PSME1, LHX5, PKP1, IMMP2L, MEGF6, WNT7B, LRRIQ1, QPCTL, CENATAC, MAP6, ANKRD37, THEMIS2, HLA-DQB1, ZC3H6, DDX41, ADAM21, KCNS1, RPS6KL1, DDN, CELSR1, IFIH1, ACOT7, TMEM223, C8orf58, HMGCS1, VEGFA, MANBA, HSPE1, SCD, GPRASP3, APC2, HOXA13, OMG, UBE2O, RSPH9, NEXMIF, MAST1, SDCBP2, CHPF, CAMKK1, BAIAP2, SLC39A8, ADRA2C, PPM1K, ETV7, PRRG4, SYNPO, SUN2, PER3, ARHGAP33, NFATC1, GAREM2, HBA1, COL5A1, GLG1, CRACR2B, FGF5, NOXA1, FGF11, RNASEL, NIBAN3, PRKAA2, NRG1, LACTB2, CACNB4, SLC25A23, MECOM, CERS1, PTRHD1, ISLR2, NEIL1, ARL10, CACNA1I, BORCS7, SLC16A11, SLC20A2, STAT2, UBAP1L, CH25H, C4orf33, EFEMP2, JAKMIP1, SNX21, SOBP, AADAC, NR2F6, PIP5KL1, KCTD11, B3GNT4, TXK, RNF126, SERINC2, CREG2, IBA57, TRIML2, WDR54, DPYD, SLC7A2, THAP1, EPN3, NPHP4, BARX1, CYTL1, MTHFD2, EEFSEC, DSP, RAB11FIP1, PID1, SNAPC3, SESN2, SLIRP, RND1, MT-ATP8, BMP8B, ROM1, KIAA1755, TBC1D9B, ZER1, ADAM12, ACAP3, NYNRIN, SLC4A8, TANK, BMP4, CCNG2, CMTR1, RAB42, PPFIA4, ASPHD2, GPRC5A, SLC9A9, KLC3, CYGB, PRMT3, CLDN9, FADS6, ASCL2, P4HA2, CACNB3, GTPBP1, BEGAIN, ATG9A, MAB21L2, HILPDA, CRACD, MYCBPAP, ODAD3, ADK, MR1, ICAM5, CARNS1, PITPNM3, TSEN15, ACBD5, APLP1, SMC2, TMEM92, PLCH2, SLC22A13, PARP15, ZNF618, SYT15, SAMD10, GLI3, ROR1, GREM1, BNIP3, APOBEC3D, PJVK, ADM2, CFD, RNF187, CXCL11, PGM1, MMP11, SEMA3B, FSD1, RGS10, FAM117B, TMEM154, NDN, TAP2, PPP1R16A, GAPDH, RUNDC1, CSF3, C20orf204, PITX2, EPHB3, TBC1D20, DESI1, CFAP410, INSYN2A, RGN, ZNF154, HERC5, LGALS3BP, LURAP1L, NEURL3, PRELID3A, CECR2, ZNF684, MBD5, MT3, TALDO1, MAPK13, KCNG2, PTPRN, ERO1A, RASA4B, TRIB2, RUNX3, CIMAP1B, DTX3L, BHMT2, ATP5MG, RTKN, LONP1, ANO8, GUCA1A, IMPG1, TCFL5, NUDT11, NIBAN1, TRIM22, RNF144B, ERH, PAICS, C3orf70, ZWILCH, VWCE, ARL6IP4, IFT70A, TMEM145, IGF1R, PSME2, NHSL3, GYS1, ADAMTS9, SPEF2, IL23A, PSTPIP2, PROCA1, NTN3, CCDC85C, NSG1, NPAS1, TMEM200A, MIIP, F8, PCSK1N, PRKCZ, BCOR, SPDYA, ANKRD35, RGL3, PKP3, TAF4B, DDIT4, FLT1, ANKRD13B, TNK1, SDK1, HAND1, PFKFB4, CAMK1D, KDM2B, SLC6A9, PRR7, RNF215, HSPA4L, CENPL, PLSCR1, PATL2, ALDOC, CNP, PCDH12, SEMA5A, CNIH2, HOXA5, RAB20, CRIP2, TRIM25, SDC1, LRRC59, MSX1, WDR45B, ELMO3, MYH14, CLIC2, RPL26, NOL3, RTN4IP1, NFKBIB, CDK2AP1, SFMBT2, DNM1, LY6K, ZMAT1, APOBEC3B, NDNF, PLXNA3, TAF4, C2CD4A, KCNN4, MOB3A, NANOS1, EPB41L1, MYORG, HSD11B1L, BICDL2, HENMT1, ADRA1D, PLAAT1, GNAT1, EPCAM, SCAPER, CCIN, OSBPL5, EEF1E1, PHACTR1, ZNF267, ITGB3BP, ANKRD55, RCAN2, GLA, SPEG, ANKS6, MMP10, MVP, CCDC34, FCHO1, BHLHE41, CELSR3, NR2F2, SIRT3, POU2F2, PTER, HDHD5, SLC29A4, KIAA0586, PAX8, BIRC3, ARHGAP28, ZRANB3, RASSF2, NOTUM, CCDC194, KDM3A, PDZD7, NPR2, MXI1, THAP2, STC2, BAG2, ATP5ME, ST8SIA6, FZD7, APOBEC3F, TRMT1L, GCH1, C3, SMAP2, HYAL3, S100A10, CSPG4, UNC93B1, MYO18A, MOSPD3, COMMD8, KIF26A, DEGS2, DOK3, NCF2, HFE, HPCA, PARP10, ACTRT3, ZMAT4, PIWIL4, FSCN2, ARG2, CEP85L, PCSK5, SEMA3F, IRF2, MAMDC2, LHX6, KDM1B, AP1AR, MEIS2, GPR160, LPIN3, GBP4, TENT5C, CYP8B1, WNT9A, GARS1, OAS3, CCDC171, PTPRD, TMEM217, SLC16A3, CYP26C1, CABP1, SH3GL3, TRIB3, PLXNA4, IFI35, SERGEF, MIXL1, SLCO2A1, HSPA8, APOL6, C3orf18, COX8A, NACAD, GALNT3, DHRS13, MT1M, PCOLCE, ZNF773, PCP2, DRC3, FAM110C, ZNF385A, PDXP, RRAGD, ADORA2B, ZNF853, STXBP4, PTGS2, GALNT15, ZC3HAV1L, PRTN3, DRD4, KDM4C, C20orf96, GOLGA8M, CBLN2, BAIAP3, RAP1GAP, NFATC4, ALKBH5, SDK2, DNAI3, ANKRD65, SIGLEC15, RNASEH2C, LOXL4, TFB2M, LMTK1, EPHA1, PSD, NEO1, CD300A, OVOL1, HSPA12B, ASB13, SQSTM1, CDON, STK39, DDX60L, AJM1, SECTM1, PLAAT4, AGTPBP1, FAM20C, BEST3, ETV1, GNA14, SLC16A8, PTGS1, HMGA2, CTDSP1, LIPG, TRAFD1, RGMB, TLCD3A, LGMN, B4GALNT4, STYXL1, CIART, CPLX1, SLC75A1, MLH3, DNAJA1, NCAM1, TLCD4, CLTCL1, LRRK2, IGLON5, AKNA, ISM2, DYNC2I1, ZNF404, CDHR3, NUMBL, MFSD12, ADAMTSL1, RPS26, ZNF395, GALNT18, FRAT1, BCL2L10, NEIL2, TSNARE1, NAPA, PANX2, NMB, ENOX1, EFNA3, MFSD2A, KRT15, APOL3, CPA4, PDE9A, BATF2, ARID3A, TMEM134, RASD1, ARL6, CALHM6, PLEKHA4, CAMK4, DRC9, LNPK, NPHP3, HTR1B, PTH1R, NDRG1, CAP2, UNC5A, PRR5, ZNF439, CYP26A1, SEC61G, KISS1, ITGA2, NPEPL1, NAA80, IGFBP5, OSCAR, ULBP2, ARRDC2, ZNF185, ULK3, SLC38A6, CDK18, CHST11
Column: pwac062_suppl_supplementary_table_s5.xlsx-sg-HIF1A_vs_sg-GAL4-Unnamed_1
Caption: in the HIF-1 signaling pathway, blood vessel development, and regulation of angiogenesis (Fig. 5C–E; **Table S5**)  Click here for additional data file

Genes (924): GABRR2, RNF24, HK1, ZCCHC2, LIMCH1, PPP1R3E, REPS2, RAB3IL1, NARF, ZDBF2, GYS1, ARHGEF9, NRIP1, PTPRF, ATF7IP, ERO1A, RORA, FMNL2, GABRP, SEMA3D, PXN, CAND2, YTHDC2, RRS1, SLC25A37, RBM33, NPHP4, DDB2, SLFN5, CMPK2, B3GNT4, SLC16A6, SLC1A4, TUBB3, TXLNB, HIC1, KLF7, CCDC85C, ZNF292, KCND1, C14orf93, IZUMO4, HILPDA, SKIL, NOL6, SLC35B4, NOCT, APOLD1, B3GALNT1, MAFK, CXCR4, FLT4, PLPP6, PTK2B, PLAGL1, MSANTD1, ARG2, GARIN1A, PPP1R16B, POF1B, GRIN2C, INPP5D, PGAM1, ZBTB1, GOLGA8A, CAV1, SIPA1L2, SLC22A23, SIK1, KRTCAP3, PNMA8A, EHHADH, SLC60A1, TGM1, ZMAT1, SPNS2, GOLGA8B, MIMS1, HIVEP2, NPAS1, H1-0, SLC4A2, ANK2, CDH5, ARHGEF28, ZBTB16, FREM3, KDM3A, TNIP1, SLX4IP, SYT1, IQGAP2, BNIP3, TLR3, DENND2B, EGLN1, KALRN, CFAP53, SLC12A8, TIMP3, CTRB1, KDR, NEDD9, GSDMB, TRIM14, PGAM4, HS3ST1, DUSP1, NCR3LG1, ANG, DIPK2A, RAG1, PRKCA, ZNF585A, U2AF1L4, IL7R, ATXN1, NPR1, DDIT4, TSPYL4, GRID1, GGACT, TMOD1, MESP1, ESYT2, NOG, RHBDL1, GPI, BNIP3L, DUSP6, TNS1, SENP8, ACTRT3, C2CD4A, SPIN2B, NUDT4, CHST15, PLEKHA2, PCDHGB3, CXADR, GULP1, CHSY3, COL27A1, CLMN, NKAPL, TPM1, YPEL1, SLC25A36, DPYSL4, FLT1, PAG1, FRAS1, CABP4, SLCO4A1, SNPH, ADM2, ITGB7, TNFRSF10D, DNAJB4, NUPR1, ABHD16B, CPM, TACSTD2, IRAK3, BHLHE41, GOLGA6L9, CFAP410, RNFT1, GAPDH, ESM1, PTGS2, KAT6B, SETDB2, LDB2, RHOBTB3, EGLN3, DUOX1, JCAD, ARRDC3, PLAAT3, PLOD2, NFATC2, ASF1A, SACK1E, DTNA, RDH10, IMPG2, NCAM1, KCNC3, F2RL2, AP1S3, ZNF397, SPINT1, EMILIN2, RASSF2, N4BP3, ZNF518A, BCAR1, ANKZF1, CPOX, MAP2K1, PDE4C, PYGL, PKM, RUNX1, PPFIA4, RAB3A, RNFT2, ZNF653, PCDHGA7, PPAN, ASNS, IDNK, AGAP1, EHD3, COQ3, DDO, FBXO4, KCTD12, MAF, S100A10, ZNF654, ARHGEF16, KBTBD8, EPB41L3, ZNF300, OSMR, SHB, LRRC32, TMEM74B, SMG6, MSC, DOK7, ANGPTL4, SIPA1L3, MCUB, SNRK, XG, LCP1, PCDHGA6, PLA2G4A, ZBED3, TMEM170B, NR2F1, SAP30, ZDHHC11, COA7, EPOR, THSD1, PPP1R13L, CEP112, TCP11L2, RAB3D, CYP1A1, KIAA1217, FAM162A, ORAI3, TMCC1, PDK3, TMEM240, ST6GALNAC6, MTUS1, ACKR3, APOL4, GIPC2, PFKFB2, NAP1L2, LRRC8B, CDHR5, COL5A1, TATDN3, DNHD1, DYNC2I1, NYAP1, SARAF, MAP6D1, GOLGA8M, FAM117B, SLC43A2, ZNF641, TCEA2, NCOR2, PPARG, PIK3R3, SNX33, ATL1, PRKAA2, IGF1, TIGD2, MTSS1, SGK3, BMF, NRIP3, ZNF860, PMS2, ATP13A3, HK2, KCNJ15, RASSF4, EFNA1, SLC9A3, NHLRC1, DARS1, OBSL1, CRYBB3, C2CD4B, YEATS2, ADAM12, PLEK2, STYK1, ALDOA, DEPP1, CDC25B, GLCE, KIAA1549L, CYGB, RNF112, GTF2H3, GPR146, KRT80, CFAP44, ENTREP1, ZFAND2A, IFI35, AXIN2, JPH2, NAP1L3, MARK1, SLC52A1, PRDM10, ID1, NAPEPLD, RGCC, TMEM45A, ANKRD55, ETS1, CALHM5, TMEM154, RASD1, LYG1, NXPH3, PRSS53, NALF2, CDKN2B, SCD, RLF, TRO, GLB1L, SH3TC2, LRRC70, IER2, UNC80, GIMAP5, IL1A, RAPSN, MAP10, CARHSP1, DDX28, RPS6KL1, RDH13, MGAT5, ELAC1, LRRC8D, LOX, ELOVL6, PITPNB, KITLG, PNPO, HOXD1, NALF1, C8orf58, GRM1, ITPKB, TRIM74, SPATA31H1, SFXN2, ADM, NUDT12, SLC16A9, AK4, RHOBTB1, CX3CL1, LRRC55, METTL18, NR5A2, SHANK3, IRAG1, NREP, PCDHGA2, GPR150, PDK1, LRRC4B, MR1, WSB1, NDNF, MYH7B, PLAT, MROH6, GPCPD1, SLC35D4, GBA2, LZTS2, MPZL3, SUSD2, PRXL2B, B4GALNT4, TCIM, JAG1, KSR2, BEX2, FGF2, ITGA9, CXCL2, PIK3CD, SYNPO, HGFAC, FBLN7, IRF2BP2, OAS2, ZNF704, AKAP3, FER1L6, UGCG, HOXD9, ZC3H11B, MEIS1, SERPINE1, GALNT15, GRK5, ANKRD37, LOC400499, THRB, CCDC78, MUTYH, CMIP, FUT1, KCTD16, FLRT2, NOX4, GSPT2, KCTD8, SCN3A, SYT2, ZNF10, RRAGD, GPR155, TDRKH, ARFGEF3, SGIP1, TLE1, BCAN, CFAP96, MAST1, CNKSR3, DPYSL2, EEF2KMT, ZNF561, ACE, FAM219A, ZNF334, IRF2BPL, CCL28, CSNK2A3, ANKRD36B, BDH1, CHMP4C, MAFF, TTYH1, APLF, SLC6A9, HSF4, SLC2A1, MICALL2, HOMER1, CCSAP, MAGI1, LRIF1, SNAPC5, HES1, LPAR2, PCK2, MAP3K5, LOXL2, CHST2, FZD9, C17orf107, HMCN1, DOC2B, ATPSCKMT, HDHD5, PGK1, MOB3A, ATP6V1E2, RFPL4A, PREP, ARMCX5, FAM20C, MIB2, SH3GL1, ABCA1, SMIM10L2A, INSYN2B, CTSW, NUAK1, STC2, RND1, UBAP1L, ENOX1, GASK1B, CRYBG1, MSS51, RASGRF1, VEGFA, ZNF793, TCAF2, INKA2, SLC9A9, NIBAN1, TMT1A, TRIM45, DCAF4L1, GPR160, CDKN2D, RNF19A, SNAI2, CCDC17, TPI1, TRPC6, QNG1, PINX1, NFIB, ISG20, SLCO2B1, NOS3, SLC30A3, HENMT1, ENO2, AZIN2, APOL6, ZNF462, LPCAT1, CH25H, C20orf204, GLTPD2, MYO1B, HEY1, TRIB2, ANXA9, USP51, SBK3, CC2D2A, MMP16, TMIE, SNCB, INHBB, THAP8, RHD, SLC40A1, MARS2, MYO1F, SLC1A1, TRIM66, RPA4, DNAJB1, TNFRSF10B, LY6K, DNAJA4, THAP6, GALNT18, FOXF1, RHPN2, PTGS1, NLGN2, MT2A, CSPG5, SESN2, WBP2NL, RASSF9, SPRYD4, ARHGAP22, HPCAL1, FMN1, NRN1, PNRC1, EEF1A2, ALPK1, FAM110D, CLEC2B, DTD2, NPIPA7, SHOC1, ASAH2B, PCDHGA5, SH2B2, ZNF395, KCNN2, ANO2, PLCL1, BMX, P2RY11, KIAA0586, ANKRD30B, SLC7A11, P2RY2, SELE, PLEKHA8, JMJD4, DNAJC6, IKBIP, SLC15A4, IFT70B, ENKUR, TBC1D30, BACH1, HIF3A, DDX60L, PTGR2, UQCR11, WDR35, TCHH, DOK3, CTPS1, CCNG2, SFXN1, PSPH, ZFP37, PHF21A, PTPRCAP, TNFRSF14, SERPINH1, IFITM10, INSIG2, IMP3, MNMIP1, DCBLD2, PAQR4, PER1, METRNL, PFKL, ARL10, TIMM23B, RNF32, CCDC122, NLRP12, CSRNP1, LFNG, FN1, RASSF7, PFKFB3, GOT1, VEGFB, CDC42EP5, ZNF711, CPNE7, USP44, PNMA2, CLDN3, PPP1R3G, CTDSP1, TBC1D9B, MTMR12, IRF6, NUTM2G, EBF1, DYNC2H1, ID3, MAMDC4, NEK10, TMEM86A, ABLIM2, TNFRSF11B, PDE2A, NFATC4, CSF3, CDK19, INSIG1, SLC45A4, AMH, SEMA3G, AK1, TRAF1, BMP2, ART4, DTX4, GJA4, INSR, CDK20, ZNF546, TP53I11, GNA14, TRIM73, CERKL, PRUNE2, ZNF135, EDNRB, C2orf92, ADAM19, DSCC1, GBP1, IL1R1, RASA4, STEAP1, HOXA9, DRP2, SLC18B1, C6orf141, MSTO1, TFRC, CD22, KIT, DNAJC5G, SLC16A13, BNC2, MMACHC, LRRCC1, RAB20, ZSCAN12, GATA3, CCRL2, RNF125, LEPROTL1, RAPGEFL1, SLC6A8, PYCARD, WDR5B, EID2B, SLC36A1, MEOX2, PIGC, VLDLR, PRKD1, SLC7A8, ZNF577, LRRC4, KLF3, DPY19L3, CLDN1, CIDEA, ARLN, ZNF610, LRRC38, CHRNE, ZP1, ZSCAN31, ZIK1, DDIAS, LIMA1, CASKIN1, ZFP69B, CA2, MLLT3, B3GNT7, HTN3, SSTR5, BHLHE40, ADAMTS18, P4HA2, RNF208, SLC20A1, CSPG4, ACRBP, GAB3, ZNF391, ZFYVE19, FAM107B, GRB10, MPI, SCNN1B, CEP41, SEMA4B, PODXL, PDLIM2, PLIN2, FMO4, PTPRB, MAPT, WSCD1, HPDL, LACC1, BMP4, BRICD5, ASIC3, STC1, PCDH9, ZNF572, ERFE, ZNF594, CFAP251, H2BC5, CTSK, CACNG6, AP4S1, IRAG2, CCDC68, SLC16A3, SLC8A3, LDHA, SCAMP5, SPATA6L, PFKFB4, ENO1, NRROS, APLN, SLIT2, TCF7L1, C1QTNF6, B3GNT9, SLC2A3, BAIAP2, SEC14L2, HOXA1, POLR1B, GPR153, QRICH2, C5orf46, MYOM1, ARMCX2, ALKBH5, SPAAR, CORO2B, ZNF558, CHAC1, MAPK7, PFKP, MPP4, NAALAD2, DHRS13, ALDOC, ZNF114, UFSP1, ADORA2A, FAM168A, SLC7A7, TNFSF10, GNRH1, JUNB, GTSE1, CCDC154, C1orf74, EGFR, POFUT4, CGNL1, HSPA6, DLL4, ARL4C, NCKIPSD, ST3GAL6, MXI1, WNT9A, NAV1, SLC23A1, SEC61G, DNAJC30, OLFM1, HSD17B2, PYCR3, CPXM1, CCL2, TMEM200A, BNIPL, ZNF747, CFAP263, METAP1D, ERGIC1, HPS5, LPAR6, ADSS1, RAB17, TMEM184A, MXD3, NFKBIZ, BAG2, PPP1R9A, SLC20A2, BATF2, NDRG1, AKAP12, CCNY, ZNF662, ZKSCAN7, SPTBN5, C1orf56, THEM4, KLF12, ABCG1, PER3, PIGM, ADAMTS9, HSPA4L, LHX6, PLAU, MXRA7, NLRC5, CREB5, CERS1, MEGF6, SLC6A6, SLC25A35, CDKN1C, SNTA1, MRAP2, DDR2, KDM4B, PDK4, NAP1L5, TNFRSF11A, KAZN, ATOH8, RNMT, PCDHB13, ADAM32, ADRB1, CPEB4, LNPK, STEAP2, PGM1, CTRB2, P4HA1, SPAG4, RAPGEF5, PCDHB7, KANK3, PLOD1, EFNA3
Column: pwac062_suppl_supplementary_table_s5.xlsx-Quercetin_vs_Vehicle-Differentially_Expressed_Genes_DEGs_of_Quercetin_vs_Vehicle_DMSO_in_Bulk_RNA-seq_Data
Caption: in the HIF-1 signaling pathway, blood vessel development, and regulation of angiogenesis (Fig. 5C–E; **Table S5**)  Click here for additional data file

Paper: PMC10246722 (part 2 of 3)
